Paper: PMC7075969
Gene lists read by software from the paper's tables and supplementary files (Rummagene). Names were converted to human gene symbols, whatever the organism studied; row order is not kept.

Column: 42003_2020_833_MOESM8_ESM.xlsx-Up-regulated_Signature_Probes-Unnamed_1
Caption: with trifluoperazine-induced changes. Querying CMAP database using trifluoperazine signature in PC3 cell (Supplementary Data **6**)  Supplementary Data 6
Genes (207): AARS1, ABCC2, ACBD3, ADGRF5, ADRA1D, ADRB2, AGPAT4, AGR2, AHNAK, AKAP12, AKAP13, AKAP8L, AMIGO2, ANG, APOE, AQP3, ARHGAP24, ARHGEF2, ARHGEF26, ASNS, ATF3, ATF6, ATXN1, BTN3A3, C3orf52, CALR, CARD10, CARS1, CBLB, CCNG2, CCRL2, CD22, CD55, CDK17, CDK2AP2, CDKN1A, CDKN1C, CDON, CEBPB, CEBPG, CEP170B, CFAP69, CITED2, CLDN14, CLEC2B, COMMD3, CREB3L2, CRYBA2, CSPG4, CTBP2, CTH, CXCL2, CXCL3, CXCL8, DCTN1, DDIT3, DDIT4, DIPK1A, DLGAP4, DNAJC3, EGR1, EIF2AK3, ELF3, EN1, ENTPD1, ETV5, F11R, FA2H, FADS3, FERMT2, FICD, FST, GABARAPL1, GDF15, GFPT1, GID4, GK, GRB10, GTPBP2, HBP1, HDAC5, HERPUD1, HMOX1, HMOX2, HRK, HSP90B1, HSPA5, HSPA6, HYOU1, ICA1, ICAM1, IDI1, IFI16, IFNAR2, IL2, IL24, IL33R, INSIG1, ISG20, ITGA2, JUND, KAT6B, KCNK1, KDM4A, KDM7A, KLF13, KLF6, KLHL24, LCN2, LNPEP, LYL1, LYPD3, LYST, MANF, MAP1LC3B, MAP7, MAPK7, MCTP1, MECOM, MEGF9, MMP1, MMP14, MSMO1, MT1F, MTMR11, NDRG1, NEU1, NIBAN1, NPC1, NR1H4, NSUN6, NUPR1, OCLN, OVOL2, PABPN1, PBXIP1, PDGFA, PDIA4, PDIA5, PDZK1, PGM3, PI4K2A, PIK3CD, PIK3IP1, PIP, PIP4K2A, PLEKHF1, PLEKHM1, PMAIP1, PML, PNRC1, PPP1R15A, PPP1R3C, PRKAA2, PRKCE, PRPH, PRRC1, RALA, RAPGEF2, RBM19, RETREG1, RRAGC, S100P, SAT1, SDF2L1, SEC24A, SEL1L, SEMA3B, SGPL1, SH3TC1, SLC11A1, SLC16A3, SLC17A5, SLC38A1, SLC3A2, SLC4A7, SLC7A1, SLC7A11, SLC7A5, SNN, SQLE, SQSTM1, SREBF2, ST3GAL6, STAB2, STC1, STC2, STXBP5L, SYNGR1, TCP11L1, TFPI, TM4SF1, TMEM50B, TMF1, TONSL, TPM4, TRAK1, TRANK1, TRIB3, TRIM2, WDR19, WIPF1, WIPI1, WNT7B, ZFP36, ZNF165, ZNF205

Column: 42003_2020_833_MOESM8_ESM.xlsx-Up-regulated_Signature_Probes-Unnamed_4
Caption: with trifluoperazine-induced changes. Querying CMAP database using trifluoperazine signature in PC3 cell (Supplementary Data **6**)  Supplementary Data 6
Genes (247): ADGRG6, AGMAT, ALDH18A1, ALDH1B1, ALKBH4, AMBRA1, ANAPC5, ANGEL1, ARHGAP11A, B3GALNT1, BAIAP2, BARD1, BCL11A, BIRC5, BRIP1, BUB3, CBX5, CCDC86, CCNA2, CCNE2, CDC6, CDC7, CDCA3, CHAF1A, CHAF1B, CHST2, CIRBP, CLCN4, COL13A1, CUL3, CWF19L1, DBR1, DDX19A, DDX31, DLG3, DLG5, DNA2, DNAJA3, DSCC1, DSN1, DTL, DUS2, E2F8, EFNB2, EIF3B, ELAC2, ELK4, ENDOG, ERLIN1, EXO1, EXOSC2, FAM111A, FAM216A, FAN1, FASTKD1, FDX1, FEN1, FGFR1, FHOD1, GATA3, GGA1, GGA2, GINS2, GLE1, GMNN, GPR87, GTF3C1, GUCY1B1, GUF1, H1-3, H3-3A, HACL2, HADH, HAS2, HCFC1, HELLS, HEXIM1, HK2, HMCES, HNRNPA1, HNRNPA3, HNRNPDL, HNRNPL, HNRNPM, IGF2BP3, IGFBP5, ILF3, INTS9, IPO9, IVD, IVNS1ABP, KCNAB1, KCTD12, KHSRP, KIF20A, KIF22, L2HGDH, LARP4B, LETM1, LRP5, LUZP1, LYPD1, MAN2A2, MAP2K6, MAPK9, MAT2A, MCAM, MCM10, MCM2, MCM3, MCM4, MCM5, MDH2, METTL13, MKI67, MKS1, MOB1A, MPRIP, MRM3, MRPS12, MSH6, MTG1, MTMR2, MTR, MYBL1, MYLIP, NAA15, NARS2, NASP, NAT10, NBN, NCAPG, NCAPH, NCBP1, NDE1, NEK2, NEK9, NETO2, NFS1, NFYA, NHLRC2, NNT, NOL7, NOL9, NOLC1, NOP2, NUP160, NUP210, NXT2, OGDH, ORC1, ORC5, OSBPL3, OTULINL, PARN, PCF11, PCLAF, PDLIM4, PDS5A, PDS5B, PDSS1, PHB1, PIGN, PIK3C2B, PLK2, PLPP3, PMPCA, PNN, POLE2, POLQ, POLR1G, PRP4K, PRR3, PSMD12, PTGER4, PUM3, PWP2, QRSL1, QSER1, RAB27A, RAD51C, RBM12, RBM14, RBM4, RBM5, RFC1, RPIA, RRP15, RRS1, RUVBL1, SHQ1, SIKE1, SIRT3, SKP2, SLC19A1, SLC25A13, SLC25A17, SLF2, SMARCA4, SMG5, SNRNP40, SRSF1, SRSF10, SRSF2, SRSF7, STYK1, SUB1, SUGP2, SUPT20H, TACC1, TACC3, TAF6L, TARS2, TBL1X, TCOF1, TFAM, TGIF2, TIMM23, TMEM177, TMPO, TRIM9, TRMU, TSFM, TSR1, TUBA4A, TUBA4B, TUBB3, TUBGCP5, TXNRD2, UBE2N, UBTF, UNG, UPF1, USF2, VPS37A, WAPL, WDR46, WNT5A, XRCC2, ZBED4, ZC3H7B, ZNF107, ZNF408, ZNF45, ZNF473, ZNF764, ZNF787

Column: 42003_2020_833_MOESM10_ESM.xlsx-Up-regulated_Signature_Probes-Unnamed_1
Caption: of signature probes for DEGs in Fmr1 KO neurons is shown in Supplementary Data **8**  Supplementary Data 8
Genes (161): ABCA1, ALMS1, ANTXR1, APC, ARPC1B, ATP11B, BIRC5, BUB1, CASP2, CBFA2T3, CCND2, CD99, CDC14A, CDC20, CDC6, CDH20, CDON, CELF3, CENPF, CENPT, CHAF1B, CHST3, CLIC4, CLSPN, CNTN2, COL15A1, COL19A1, CSF2RA, CSRP2, CTNNAL1, CUX2, DBF4, DDX3Y, DEPTOR, DIAPH3, DLX2, DLX5, DMPK, DPYSL3, DTL, EDA2R, EFNB1, EGFR, EPHA3, ERCC6L, EXO1, FABP7, FAM13B, FBN2, FBXO5, FMO1, FN1, FOLR1, FST, GAN, GAS2L1, GMIP, GPT, GRIK1, GTSE1, H1-2, HBEGF, HGF, HJURP, HMGB2, HRK, HTR6, IGF2BP3, IGFBP2, IL3RA, INPP5K, ITSN1, JAG2, KDM5D, KIF14, KIF1B, KIF23, KIRREL1, L3MBTL1, LHX6, LPAR4, LUZP2, MATN4, MBIP, MCF2L, MCM5, MCM7, MDFIC, MEIS1, MEIS2, MKI67, MRGBP, MRPS33, MSI1, MYBL2, MYCN, MYH8, MYT1, NBEAL2, NCAPH, NDST3, NEIL3, NEK3, NEMP1, NES, NIN, NOS1, NPEPL1, OTOF, OXTR, P3H3, PBX3, PCGF2, PDE9A, PDGFRA, PDLIM7, PHTF2, PIDD1, PIK3C2B, PIPOX, PLCH2, PLK1, POU3F1, POU3F4, PPFIBP2, PXDN, RAB26, RAD51AP1, RAPGEF3, RGS11, RPL7A, SCRIB, SCRT1, SEMA3F, SH3BP2, SLC19A2, SLC4A2, SLC7A11, SLC9A5, SPAG4, SPC24, SYDE1, SYN3, SYTL2, TARBP2, THBS3, TLE2, TMEM51, TMSB10, TNFAIP8, TOP2A, TPT1, TRIP13, TTLL4, TTPA, TYMS, UTY, WDR62, XRCC2, XYLT1, YPEL1

Column: 42003_2020_833_MOESM10_ESM.xlsx-Up-regulated_Signature_Probes-Unnamed_4
Caption: of signature probes for DEGs in Fmr1 KO neurons is shown in Supplementary Data **8**  Supplementary Data 8
Genes (300): ACAN, ACSL5, ADCYAP1, ADGRE5, ADM, ADRA1B, AGT, AHNAK, AMIGO2, ANXA4, ARC, ARHGAP29, ARPIN, ASIC4, ATG101, ATMIN, ATP7B, B2M, BCAM, BCAP29, BCAS1, BCL7B, BDNF, BGN, BMP4, BRINP1, BTD, BTG3, C1QA, C1QB, CACNG3, CACNG5, CALY, CAP2, CAPG, CASP6, CAV1, CBR4, CCDC134, CCDC181, CCDC86, CCKBR, CCS, CD34, CD68, CD82, CD93, CDH18, CDKN1C, CEBPB, CHN1, CIB2, CIDEA, CITED1, CLN3, CNN2, CNPY4, COCH, COL2A1, COL6A1, COL6A2, COPZ2, CPQ, CRADD, CRHBP, CRYAB, CRYL1, CTSZ, CYB5R1, CYB5R2, CYBA, DCN, DKK3, DSP, DUSP4, DYNC2LI1, EBP, ECEL1, EGR3, EGR4, EHD4, EMID1, EML3, ENO1, ERICH1, EXOSC5, EXOSC7, FA2H, FAH, FAHD2A, FAIM2, FAM107A, FAM114A1, FAM163A, FCGRT, FGF9, FGL2, FHL2, FRZB, FXYD1, GABRA2, GABRD, GCK, GCNT2, GEM, GFOD1, GMDS, GNG11, GPNMB, GPR25, GPR3, GPR37L1, GPR6, GPX3, GPX7, GREM2, GRK4, GRM2, GRM8, GSN, GSTCD, GSTM4, GUSB, HDAC9, HEBP2, HEXB, HPCA, HSD11B1, HSD17B11, HSPA2, ID1, IFI27, IFIT3, IFITM2, IFITM3, IL17RC, IL1RAPL1, INF2, ITIH3, ITPKA, KCNB2, KCNF1, KCNG2, KCNJ2, KCNJ9, KCNN1, KCNV1, LAMC2, LCAT, LDB3, LGALS3, LMF1, LRRTM4, MAN2B2, MANSC1, MAOB, MAPK12, MCUR1, MED21, MIA, MID1, MIF, MMP11, MPHOSPH6, MR1, MSRB2, MYDGF, MYLK, MYRF, N4BP3, NAGLU, NAGPA, NANS, NEFM, NELL1, NNT, NOD1, NPTX2, NR4A1, NR4A2, NRIP2, NRN1, NTS, NXPH3, NXPH4, OPN3, OSGEPL1, OXLD1, P2RX3, P2RX6, P2RY1, P2RY2, PARVB, PCBD1, PCP4, PCSK1, PDCD5, PDE8B, PDGFD, PDYN, PECR, PKP2, PLCL1, PLEKHA2, PLIN2, PLS1, PLS3, PLXDC1, PLXNB3, PMEPA1, PNRC1, POLL, POLR1F, PRDM9, PRELP, PREX2, PROX1, PRR13, PRRG3, PRUNE2, PSMA5, PSMB10, PSMB3, PTGES, PTGS2, PTH1R, PTTG1, RAMP1, RAMP2, RAMP3, RASGRP1, RASL11B, RBP1, RBP4, RCN3, RELB, RENBP, RET, RETSAT, RGS10, RGS13, RNF128, RNF13, RPLP2, RPP30, RPP40, RRAS, RREB1, RWDD2A, S100A10, S100B, SCARA3, SEMA3E, SERPINF1, SLC14A1, SLC17A5, SLC18A2, SLC27A2, SLC30A3, SLC35G2, SLC9A2, SRD5A3, ST3GAL5, STOM, SUGCT, SYNGR2, SYT12, TACR3, TAGLN2, TAPBPL, TBC1D8B, TEX15, TFPI, TFPT, TGFB1I1, TGFBR2, TGIF1, THEM6, TLR3, TM2D1, TMEM126B, TMEM184C, TMEM63A, TPD52L1, TPMT, TRADD, TRIM66, TRMT2B, TRPC6, TSGA10, TTC38, TXNIP, UEVLD, VGF, VIP, VWA1, XKR8, YIPF1, YIPF4, ZIC1
